Paper: PMC11340240
Gene lists read by software from the paper's tables and supplementary files (Rummagene). Names were converted to human gene symbols, whatever the organism studied; row order is not kept.

Column: sj-xlsx-1-pdp-10.1177_10935266241230600.xlsx-Supplemental_Table_1-Unnamed_1
Genes (20): ABL2, ASXL2, CALR, CDKN2B, CUX1, ELF1, FBXW7, HDAC9, IL7R, KMT2A, MLH1, NF1, NSD2, PIK3C2A, PTEN, RPL5, SH2B3, STAT5B, U2AF1, ZFHX3

Column: sj-xlsx-1-pdp-10.1177_10935266241230600.xlsx-Supplemental_Table_1-Unnamed_3
Genes (19): AKT2, ATRX, CBLB, CHD4, DDX41, EPOR, FPGS, HUWE1, JAK2, KMT2D, MPL, NOTCH1, ORAI1, PIK3CD, PTPRC, SAMD9, SMARCB1, SYNE1, UBTF

Column: sj-xlsx-1-pdp-10.1177_10935266241230600.xlsx-Supplemental_Table_1-Unnamed_4
Genes (19): ALK, BAZ1A, CCND1, CNOT3, DHX15, ERG, GATA1, ID3, JAK3, KRAS, MSH2, NOTCH2, PAX5, PIK3R1, RAD21, SAMD9L, SMC1A, TERT, USP7

Column: sj-xlsx-1-pdp-10.1177_10935266241230600.xlsx-Supplemental_Table_1-Unnamed_5
Genes (19): ANK3, BCL11B, CCND2, CREBBP, DNM2, ETNK1, GATA2, IDH1, KANSL1, LEF1, MSH6, NOTCH3, PCBP1, PMS2, RB1, SETBP1, SMC3, TET1, USP9X

Column: sj-xlsx-1-pdp-10.1177_10935266241230600.xlsx-Supplemental_Table_1-Unnamed_6
Genes (19): APC, BCOR, CCND3, CRLF2, DNMT3A, ETV6, GATA3, IDH2, KAT6B, MAP2K1, MYB, NPM1, PDGFRA, PPM1D, RELN, SETD2, SOS1, TET2, VPREB1

Column: sj-xlsx-1-pdp-10.1177_10935266241230600.xlsx-Supplemental_Table_1-Unnamed_7
Genes (19): ARAF, BCORL1, CCT6B, CSF1R, ECT2L, EZH2, GNA13, IKZF1, KDM5A, MBNL1, MYC, NR3C1, PDGFRB, PRDM2, RHOA, SETX, SRSF2, TNFRSF14, WT1

Column: sj-xlsx-1-pdp-10.1177_10935266241230600.xlsx-Supplemental_Table_1-Unnamed_8
Genes (19): ARID1A, BIRC6, CDKN1B, CSF3R, EED, FAT1, GNAS, IKZF2, KDM6A, MED12, MYCN, NR3C2, PHF6, PRPS1, RIT1, SF3A1, STAG2, TP53, ZBTB7A

Column: sj-xlsx-2-pdp-10.1177_10935266241230600.xlsx-Supplemental_Table_2-Unnamed_1
Genes (20): ARID1A, BCL11B, BCL7A, BIRC6, BRINP3, CCND3, CD58, GFI1, JAK3, MGA, MYC, NOTCH3, PHF6, PTEN, RIPK1, SF3A1, SMARCA4, TENT5C, TP53, WT1
